Paper: PMC8805177
Source: Rummagene, which extracts columns of genes from supplementary tables. Genes are given as human symbols even where the study used another organism, and not in the table's order.

Column: ol-23-03-13209.nxml--Primers
Caption: Combining the aforementioned regulatory associations, 181 TF-miRNA-DEG regulatory associations were finally identified (Fig. 4D) (**Table III**)  Regulatory relations of 181 TF-miRNA-differentially expressed genesHIC1LHX3LMX1BMAFBPAX2SLA2ZEB1
Genes (8): GAPDH, HIC1, LHX3, LMX1B, MAFB, PAX2, SLA2, ZEB1

Column: ol-23-03-13209.nxml--TF
Genes (7): HIC1, LHX3, LMX1B, MAFB, PAX2, SLA2, ZEB1
